Paper: PMC2919204
Source: Rummagene, which extracts columns of genes from supplementary tables. Genes are given as human symbols even where the study used another organism, and not in the table's order.

Column: v1.xml-Table_1-Antibody_Target
Genes (10): AOC3, CD14, CD86, CX3CL1, CX3CR1, ICAM1, ITGB1, NCAM1, PECAM1, SELL
